Paper: PMC10167907
Source: Rummagene, which extracts columns of genes from supplementary tables. Genes are given as human symbols even where the study used another organism, and not in the table's order.

Column: RA-013-D3RA01647A.nxml--Sample_name
Caption: directly responsible for the generation of micropores within the nanoparticles which form the carbon. **Table 1**  The textural properties of mesoporous carbons prepared by the conventional method and the OTA method (activation temperature = 1000 °C)CGAC1AC2AC3AC4CG-OTA1CG-OTA2CG-OTA3
Genes (5): ADCY1, CTSG, ADCY2, ADCY3, ADCY4
